Gene lists read by software from the paper's tables and supplementary files (Rummagene). Names were converted to human gene symbols, whatever the organism studied; row order is not kept.

Genes (5): C12orf57 C3 C5 C6 C7
Column: elife-77490-fig1-data4.xlsx-Sheet1-C0
Caption: in biological processes are shown and redundant pathways were excluded from this representation. See **Figure 1—source data 4**  GO enrichment of myeloid clusters.Represented are the full GO lists for the myeloid clusters 0, 1, 3, 5, 6, 7, and 10

Paper: PMC9232218
